Paper: PMC11712202
Gene lists read by software from the paper's tables and supplementary files (Rummagene). Names were converted to human gene symbols, whatever the organism studied; row order is not kept.

Column: NA-007-D4NA00560K-s001.pdf-6-Atom
Genes (13): C5 SUPT20H C3 C9 PLAC8 BBS9 C6 C7 C2 TBL1XR1 C12orf57 NUCLEOLIN C4A

Column: NA-007-D4NA00560K-s001.pdf-7-Atom
Genes (6): HSPB8 C4A NR4A1 HMX1 C3 C2
